Paper: PMC9276175
Source: Rummagene, which extracts columns of genes from supplementary tables. Genes are given as human symbols even where the study used another organism, and not in the table's order.

Column: medi-101-e29049.nxml--Unnamed_1
Caption: isoforms, using FDA-approved HDAC inhibitor SAHA as a reference drug. As shown in Table **1**  In vitro inhibitory activity of compound 5 against histone deacetylase isotypesHDAC1HDAC2HDAC3HDAC4HDAC6HDAC11
Genes (6): HDAC4 HDAC1 HDAC3 HDAC11 HDAC6 HDAC2
